Paper: PMC4599653
Source: Rummagene, which extracts columns of genes from supplementary tables. Genes are given as human symbols even where the study used another organism, and not in the table's order.

Column: 13062_2015_88_MOESM7_ESM.xls-Sheet1-Gene1
Genes (11): ALKBH4 APH1A AVPR1B CCL18 CPVL DDX21 FOXN1 FZD8 PLXNB2 RSL24D1 TLE2

Column: 13062_2015_88_MOESM7_ESM.xls-Sheet1-Gene2
Genes (15): AVPR1B CCL18 CNPY2 CPVL DDX21 FOXN1 FZD8 GHR KYNU MATR3 PLXNB2 TCIRG1 TGFBI TLE2 TSC22D2
